Paper: PMC8564363
Gene lists read by software from the paper's tables and supplementary files (Rummagene). Names were converted to human gene symbols, whatever the organism studied; row order is not kept.

Column: fcell-09-758220.nxml--GPCRs
Caption: orphan receptors of GPCRs. Seven GPCRs relevant to OA belong to other 7TM receptors (**Table 2**)  Novel roles of other 7TM receptors in OAGPR17GPR22GPR39GPR40GPR43GPR84GPR120
Genes (7): FFAR4, GPR84, GPR22, FFAR2, FFAR1, GPR17, GPR39
